Paper: PMC4123998
Source: Rummagene, which extracts columns of genes from supplementary tables. Genes are given as human symbols even where the study used another organism, and not in the table's order.

Column: v1.xml-Table_2-Gene_symbol
Genes (7): IGF2 L3MBTL1 PEG10 PEG3 PHLDA2 SNRPN UBE3A
